Gene lists read by software from the paper's tables and supplementary files (Rummagene). Names were converted to human gene symbols, whatever the organism studied; row order is not kept.

Genes (608): ABCA7, ABLIM1, ABLIM2, ACP3, ADAM12, ADAMTS14, ADAMTS17, ADAMTS8, ADAMTS9, ADCY10, ADCY9, ADGRE1, ADGRL2, ADGRV1, ADNP, AFF1, AGAP1, AGBL1, AGBL4, AIFM3, AK5, AKAP6, AKIP1, AKNAD1, ALDH1A2, ALK, ALPK1, ALX4, ANK2, ANK3, ANKRD34B, ANKRD44, ANKRD7, ANKS4B, ANO2, AP2A2, AP3B1, APBA1, API5, APP, ARHGAP18, ARHGEF40, ARMC8, ARNT2, ASAP1, ASB3, ASTN2, ATF6, ATG4C, ATP11A, ATP2B2, ATRNL1, AUTS2, AXDND1, B3GALT1, B3GALT5, B4GALT1, BANK1, BBS9, BCAS3, BCL2L14, BICD2, BNC2, BPIFB1, BRWD1, BTBD9, C10orf90, C18orf63, C2orf69, C6orf118, C7orf57, C8orf34, CAB39, CACHD1, CACNA1A, CACNA1D, CACNA2D1, CACNA2D3, CACNG8, CACUL1, CADM1, CADM2, CALN1, CAMK1D, CAMK2B, CAMK2D, CAMSAP3, CCDC3, CCNJL, CD226, CDC42EP3, CDH15, CDH20, CDH26, CDIN1, CDK14, CDK20, CEP112, CEP55, CHRM3, CHRNA4, CLASP1, CLIC6, CLVS1, CMTM5, CMTM8, CNIH3, CNN2, CNOT4, CNTN5, CNTNAP2, CNTNAP5, COL14A1, COL21A1, COL23A1, COL25A1, COL4A1, COL4A4, COL5A1, COL5A3, COL9A1, COLEC12, CPAMD8, CPM, CPSF4L, CPXM2, CREB5, CRPPA, CSMD1, CSMD2, CSNK1G2, CSTPP1, CTSZ, CTTNBP2, CTXND1, CUBN, CWH43, CYP3A43, CYP46A1, CYP7B1, DAB1, DAP, DAP3, DBH, DCDC1, DCDC2, DCDC2C, DCLRE1A, DDX60, DENND2C, DGCR6L, DGKB, DHX38, DKK3, DLC1, DLGAP1, DLGAP2, DNAH11, DNAI3, DNAI4, DNM1, DNM3, DOCK1, DOCK10, DOCK4, DPF3, DPP6, DPY30, DPYS, DRC11L, DRC8, DRC9, DROSHA, DSCAM, DST, DUSP5, DYM, DYNC1H1, DYNC1I1, ECT2L, EFNA5, EGFLAM, EGLN3, ENTREP2, EPHA3, ERBB4, EVC, EXOC4, EXPH5, FAM107B, FAM114A1, FAM135B, FAM163A, FAM3B, FAM81A, FARS2, FAT3, FAT4, FBN2, FBXW4, FCHO1, FCRL5, FGD4, FGF14, FHIT, FHOD3, FIBCD1, FKBP15, FLVCR2, FMN1, FMN2, FMNL2, FNDC3B, FOXN3, FOXP4, FRMD3, FRMD4A, FRMD6, FRY, FSCB, FSTL4, FTO, GABBR2, GABRA2, GALNT14, GATA3, GBE1, GCNT1, GCSAML, GFI1B, GFRA2, GLT1D1, GMDS, GMPR, GNAI1, GNG7, GNGT1, GREM2, GRIA4, GRID2, GRIN3A, GRIP1, GRM5, GSDME, HABP2, HBS1L, HDAC3, HDAC9, HEATR6, HECW1, HERC3, HHAT, HIBCH, HIVEP3, HLF, HOXB7, HPCAL1, HSF2BP, ICA1L, IDE, IGDCC4, IGF1R, IGF2BP2, IGSF21, IL19, ILKAP, INPP5D, IRAG1, IRAG2, IRF8, ISM1, ITFG1, ITGA11, JAKMIP3, JPH3, KALRN, KCNA2, KCNC2, KCND2, KCNH5, KCNQ2, KIAA0232, KIAA0930, KIAA1549, KIAA1755, KIF16B, KIRREL3, KLF13, KLF3, KLHL1, KLHL32, KMT5C, KNDC1, KTN1, L3MBTL4, LARP4B, LARS2, LCOR, LDB2, LDLRAD4, LEKR1, LEPR, LGR5, LHFPL2, LHFPL3, LINGO2, LMF1, LMX1B, LPP, LRAT, LRBA, LRP1B, LRP8, LRRC4C, LSM5, LTBP1, LTF, LYN, MAGI2, MALRD1, MAMSTR, MAP3K19, MAPK4, MCF2L, MCM6, MCTP2, ME3, MED12L, MFSD6, MICAL2, MICAL3, MKI67, MKLN1, MMP20, MPP7, MPRIP, MPST, MRAP2, MSRA, MUC12, MYBPHL, MYH11, MYL10, MYO18B, MYO6, NADSYN1, NAV2, NCBP3, NCMAP, NCOA7, NDUFA8, NELL1, NEO1, NFATC2, NFIA, NFIB, NHLRC2, NIBAN1, NID2, NLGN1, NLRP5, NOS1, NOS2, NOVA2, NPAS3, NR3C1, NR4A1, NRG2, NRG3, NRP2, NRXN1, NSG2, NTM, NTN1, NTRK2, NUBPL, NUDT2, NXPH1, OAT, ONECUT2, OPCML, OPN3, OR10G3, OR2V2, OTOG, OVOL2, PAK5, PALLD, PALM, PALM2AKAP2, PAPPA2, PARD3B, PARPBP, PASK, PAX2, PBX1, PCDH7, PCLO, PCSK5, PCSK9, PCTP, PDE11A, PDE1C, PDE4D, PDE8A, PDE9A, PEX14, PGCKA1, PHACTR1, PHRF1, PID1, PIK3C2G, PIK3R1, PIP4K2A, PITPNM3, PKHD1, PLA2G4A, PLCL1, PLCXD2, PLEKHA2, PLEKHG1, POR, PPM1H, PPP4R4, PRDM16, PREP, PREX2, PRICKLE2, PRKCA, PRKCB, PRKCI, PRKCQ, PRKG1, PRR16, PRR27, PRSS27, PSMA5, PSME4, PTGER3, PTN, PTPN5, PTPRD, PTPRE, PTPRG, PTPRN2, PTPRS, PTPRT, PUM3, PUS7, PYGB, QTRT2, RAB3GAP1, RAE1, RAI14, RAP1A, RAP1GAP2, RASGRP3, RBFOX1, RBMS3, REEP6, RERE, REV3L, RHOBTB1, RIC3, RIMBP2, RNF115, ROBO1, ROBO2, RORA, RPH3A, RSKR, RUNX1, RYR2, RYR3, SAMD5, SATB2, SAXO3, SCAND3, SCGB1A1, SDK1, SEMA4D, SEMA6B, SEPTIN9, SESTD1, SGCG, SGCZ, SGSM1, SH3D19, SH3RF3, SHLD1, SIAH3, SIGLEC8, SLC10A7, SLC14A2, SLC17A6, SLC17A8, SLC1A2, SLC24A2, SLC24A3, SLC25A26, SLC26A11, SLC29A4, SLC2A5, SLC30A10, SLC35C1, SLC35F3, SLC37A1, SLC39A11, SLC44A5, SLC67A1, SLC6A20, SLC9A3, SLCO1B1, SLCO3A1, SLIT3, SMG7, SNRPN, SORCS2, SOX5, SPAG17, SPMIP2, SPOCK2, SPSB1, SPTLC2, ST6GALNAC3, ST8SIA2, STAC2, STAT4, STK39, STRN, SUCLG2, SULT4A1, SUMF1, SUOX, SYNE3, SYNPO2, SYT6, TACC1, TARBP1, TCERG1L, TDRD5, TECPR2, TEK, TENM2, TENM3, TENM4, TENT5A, TFIP11, TFRC, TGFBR3, THSD4, TIAM1, TM9SF2, TMEM132D, TMEM192, TMEM41B, TMOD2, TNFRSF10A, TNIK, TNS1, TOP1MT, TOPAZ1, TRAP1, TRAPPC11, TRDN, TRIO, TRMT1L, TRPC4, TSHZ3, TSPAN13, TSPAN18, TTC23L, TTC39B, TTPAL, TUSC3, UBALD2, UBE2E3, UHRF1, ULBP1, ULK4, USH2A, USP10, UTRN, VAV2, VAX2, VGLL4, VNN1, VPS13A, VWA5A, WNT2, WWOX, WWTR1, XRN1, ZBTB16, ZBTB7C, ZC3H3, ZDHHC19, ZDHHC7, ZFHX3, ZFP62, ZFPM1, ZHX2, ZNF19, ZNF276, ZNF282, ZNF398, ZNF423, ZNF618
Column: Table_1.xlsx-Table_S3-gene

Paper: PMC10827985
